Paper: PMC12482293
Gene lists read by software from the paper's tables and supplementary files (Rummagene). Names were converted to human gene symbols, whatever the organism studied; row order is not kept.

Column: mmc1.docx-1-Controls
Genes (9): C2 C9 C6 C12orf57 SUPT20H C3 C4A C7 C5

Column: mmc1.docx-3-Inflammatory_marker
Genes (14): IL2 IL13 IL5 IL4 IL15 IL17A VEGFA CXCL10 IL10 IL6 CCL5 IL1RN IL7 IL9

Column: mmc1.docx-4-Target_mRNA_gene
Genes (7): GSK3B DYRK1A AXIN2 BTK MTOR NFIB PRKAR1A
